Paper: PMC9335979
Source: Rummagene, which extracts columns of genes from supplementary tables. Genes are given as human symbols even where the study used another organism, and not in the table's order.

Column: 40246_2022_Article_404.nxml--Mutant_ataxin-1
Caption: terms related to molecular functions were involved in ion binding (351 genes), enzyme binding (16**2**)  The top 15 ataxin-1 target genes with a peak score > 6 listed present in the GO pathwaySLC6A15H3F3AP4NOTCH2NLZNF733PRGAG4IL1511-MarGGT8PPFN1P2MIR1253NTF3KCNC3DNAJC6NPAS4MAGEA11
Genes (6): FASN, GNAS, MCM2, MED23, PACC1, UTP18

Column: 40246_2022_Article_404.nxml--Unnamed_5
Genes (6): ACAT1, FASN, HP1BP3, RAB11A, SND1, SPCS2

Column: 40246_2022_Article_404.nxml--Gene_name
Genes (8): DNAJC6, IL15, KCNC3, MAGEA11, NPAS4, NTF3, RTL5, SLC6A15
